Paper: PMC5783879
Gene lists read by software from the paper's tables and supplementary files (Rummagene). Names were converted to human gene symbols, whatever the organism studied; row order is not kept.

Column: JCMM-22-968-s001.docx-0-Protein; JCMM-22-968-s001.docx-1-Protein; JCMM-22-968.nxml--Protein
Caption: internal standard. Further details regarding 2D‐gel and MS analyses are presented in the Appendix **S1**  Appendix S1 Materials and methods. Table S1. Protein levels and statistical significance. Table S2. Protein identification. Table S3. Functional classification of spontaneous birth–associated placental proteins. Table S4. Analysis of SNPs within and near ACTB, A2M, B2M, CPPED1, CYB5A, HBG2, KRT8, KRT19, PRDX2, and SERPINB2 for associations with gestational age in infants born at term. Table S5. Means and medians of gestational age for infants with each genotype for the CPPED1 SNPs associated with gestational age. Table S6. Downregulated genes after CPPED1 silencing in HTR8/SVneo cells. Table S7. Upregulated genes after CPPED1 silencing in HTR8/SVneo cells. Table S8. Functional classification of differentially expressed genes after post‐transcriptional silencing of CPPED1 in HTR8/SVneo cells  Click here for additional data file
Genes (28): PRDX2 VPS35 ANXA3 APCS ANXA5 SERPINB2 HNRNPK KRT19 EEF2 HBG2 HIBADH CLU TPM1 KRT8 WARS1 FTL CPPED1 FGG CYB5A FGB ACTB A2M GSN B2M LMNB1 HSD17B1 TPM2 LUM

Column: JCMM-22-968-s001.docx-3-Gene
Genes (9): PRDX2 ACTB B2M KRT8 CYB5A KRT19 A2M HBG2 CPPED1

Column: JCMM-22-968-s001.docx-5-Gene_name
Genes (63): TNFRSF9 CCL2 AREG SAA1 CLDN4 CXCL6 TSHZ2 FCRLA VCAM1 IL1B CPPED1 PROM2 CLCA2 IL4I1 CXCL2 CDH5 PLEKHG4 CXCL1 ABHD17C PIK3CG UBD NFKBIZ TRIM22 GBP2 CXCL8 IL1A PTGES TRAF1 TNFAIP3 INPP5D TIMP4 SERPINA3 TIE1 IL24 NLRP3 GDF15 CEACAM1 IL1R1 PTGS2 CD68 KRT15 CHI3L2 SLC37A2 S100A3 ISLR IL6 PTPN22 KCNN4 CCL7 IP6K3 ITGA10 NFAM1 RASGRF2 SAA2 CEMIP SERPINB4 CDKN1A ERC2 CALML6 ROBO4 NCKAP1L ELF3 RCAN2

Column: JCMM-22-968-s001.docx-6-Gene_name
Genes (65): PKP2 ANXA3 ANKRD30A H2AC21 FRAS1 CPB1 VSTM1 PRICKLE1 CXADR NETO1 IL18 COL8A1 PIK3IP1 ALPK2 RUBCNL GJA5 COL2A1 TMEM255A SESN3 EDNRA SVEP1 TYRP1 GLP2R PLEKHG7 TMEM52B IL7R PSG3 DTX4 LAD1 IGFBP5 ANKRD1 NPR3 ADAMTS5 PSG4 TERT EDN1 CTSF NPPB ITGB8 PPME1 SYNPO2 TMEM178A OLFML1 SEMA3D FOLR1 LAMA4 NRXN3 DIO2 JPH1 ACKR3 MFAP5 KCND3 SLIT3 GFRA1 TNNT2 KCNH1 C10orf62 KCNB1 UCP3 B3GALT2 NRK CPA1 OLR1 SEMA3E ARHGAP28
